Paper: PMC11848161
Source: Rummagene, which extracts columns of genes from supplementary tables. Genes are given as human symbols even where the study used another organism, and not in the table's order.

Column: ALZ-21-e14474-s002.xlsx-RiskLoci_MCI_vs_CU-Table_S2_AD_genetic_risk_loci_with_DMPs_between_MCI_and_CU_participants; ALZ-21-e14474-s002.xlsx-RiskLoci_AD_vs_MCI-Table_S2_AD_genetic_risk_loci_with_DMPs_between_AD_and_MCI_participants; ALZ-21-e14474-s002.xlsx-RiskLoci_AD_vs_CU-Table_S2_AD_genetic_risk_loci_with_DMPs_between_AD_and_CU_participants
Genes (75): ABCA1 ABCA7 ABI3 ACE ADAM17 ADAMTS1 ANK3 ANKH APH1B BCKDK BIN1 BLNK CASS4 CD2AP CLNK CLU COX7C CR1 CTSB CTSH DOC2A EED EPDR1 EPHA1 FERMT2 FOXF1 GRN HLA-DQA1 HS3ST5 ICA1 IDUA IL34 INPP5D JAZF1 KLF16 LILRB2 MAF MINDY2 MME MS4A4A MYO15A NCK2 PLCG2 PLEKHA1 PRDM7 PRKD3 PTK2B RASGEF1C RBCK1 RHOH SCIMP SEC61G SHARPIN SIGLEC11 SLC24A4 SLC2A4RG SNX1 SORL1 SORT1 SPDYE3 SPI1 SPPL2A TMEM106B TNIP1 TPCN1 TREM2 TREML2 TSPAN14 TSPOAP1 UMAD1 UNC5CL USP6NL WDR12 WDR81 WNT3

Column: ALZ-21-e14474-s007.xlsx-DM_Promoters_MCI_vs_CU-Table_S5_Promoter-enhancer_interactions_with_at_least_one_DMP_in_promoter_of_MCI_and_CU_participants
Genes (223): ABCB9 ABTB2 ACIN1 AFAP1L2 AMBP AMZ1 AP4E1 APBA1 APRT ARCN1 ARHGAP27 ARL5C ARTN ASPG AURKA B3GNT3 BCL2A1 C17orf107 C1QTNF8 C8orf48 CACNG6 CBLL1 CCAR2 CCL1 CD244 CD44 CD47 CD52 CDC42EP5 CDH24 CDK11A CDK6 CDT1 CEBPD CEP192 CHRNE CILP2 CLDN23 CLDN4 CLEC12B CLEC7A CLSTN3 CNOT8 CNTF CSAD CSTF1 CYTH1 DAAM1 DDR1 DDX19B DDX41 DEFB134 DOC2B DOK3 DPP7 DRC11 DUSP10 EEIG1 EIF2D ELP3 ENTPD2 ERFE FAXDC2 FCHO1 FCRLA FOSL2 FUT7 FZD6 GALNS GIMAP7 GJA10 GPR132 GPR142 GPSM1 GSDME GTF2H4 GYPC H1-1 H2AZ2 H3C1 H4C1 H4C12 HMCN2 HOXC6 HOXC9 IFNAR2 IFT46 IKZF1 IL9 IRF9 ITGA6 ITGB7 JAKMIP1 JHY LAIR2 LCE3D LEF1 LENG9 LRRC4 MAN1B1 MAPK1 MASP1 MATN4 MATR3 MED12L MESP2 MINDY1 MINK1 MKRN3 MLKL MMP14 MRFAP1 MRGPRF MTSS1 MUC3A MUC5AC MYCN MYL10 NCOA3 NECAB2 NGRN NLRP1 NPAS4 NPDC1 NPY4R NUDCD3 OGFOD2 OPTC OR4K13 OR4K5 OR4N5 OVCH2 PBXIP1 PDE2A PDK1 PITPNC1 PITPNM2 PLAC8L1 PLEKHG2 PLRG1 PLXND1 PMF1 PMF1-BGLAP PMVK POLQ PPM1J PPP2R2D PRDM15 PRMT5 PRSS50 PRUNE1 PYDC1 RAE1 RALGAPA2 RBP5 RGS2 RGS9 RHEB RHOC RHPN1 RNASE9 RNF31 RPL37A RPL39L RPS16 RUNX3 SATB1 SDC3 SEMA4A SF3A3 SIGLEC12 SLC12A2 SLC22A8 SLC35E2B SLC9A8 SMIM30 SND1 SOX1 SPIDR SPINK4 SPOCK1 SREK1 SSTR5 STK17B SUB1 SUPT5H SYNPO2L TACO1 TAMM41 TBC1D5 TBX3 TCEA1 TCF7 TDG TEP1 TGFBR2 TIGD7 TMEM123 TMEM151B TMEM190 TMEM243 TMIE TMPRSS4 TOP1MT TRAF3IP3 TRIM14 TRPM5 TTYH3 TUT4 UBASH3B UBXN11 UPF3A UQCC6 USP44 VARS2 VAV2 WNT5B XPO6 ZC3H12D ZNF487 ZNF703 ZNF740 ZNF75A

Column: ALZ-21-e14474-s007.xlsx-DM_Promoters_AD_vs_MCI-Table_S5_Promoter-enhancer_interactions_with_at_least_one_DMP_in_promoter_of_AD_and_MCI_participants
Genes (322): ACP1 ADAM17 AKR1D1 ALMS1 ANKRD63 AOC1 APBB1 APOBEC3H ARAP1 ARID3B ASRGL1 ASTN2 ATAD2 ATP6V1E1 BANF1 BCL2L13 BEAN1 BPIFB4 BPIFC C1QTNF8 C1orf198 C9orf43 CA1 CAPSL CARNMT1 CATSPERG CBLN3 CCDC15 CCER1 CCIN CCT3 CCT8 CD14 CD3D CD3G CD5 CDC14B CDC45 CDK3 CENPK CEP295 CFL1 CHST1 CHST15 CLCF1 CLCNKA CNOT12 CNTF COX20 CRAT CREB3L2 CREB5 CSHL1 CST6 CYCS DBNL DDB1 DEFB115 DLX6 DMAC2L DNAH2 DOC2A DPP7 DR1 EEF2 EFEMP2 EHBP1L1 EIF1AD EIF6 ENDOD1 ENTPD2 ERAP1 EVPL FAM131C FAM194C FAM3C FBXO2 FBXO44 FCRL5 FIMP1 FMN1 FSD1 FUT7 G6PC2 GAPDHS GDF7 GH1 GIMAP7 GKN1 GLYATL3 GPR132 GPR160 GPSM1 GRAMD1A GRIN2C GRM6 GSDME GSG1 H2AC13 H2BC13 HAMP HAS1 HLA-DOB HLA-DQB1 HOOK2 HSPA12A HSPA9 HSPB7 IER2 IFIT1B IL17F IMP3 IRF9 ISYNA1 ITIH4 ITLN2 JADE2 JAKMIP1 JUNB KAT5 KCNE3 KCNG3 KCNK3 KCNK7 KHNYN KIAA0408 KIF2C KLK4 KPNA3 KRT28 KRT78 KRT79 KRTAP27-1 L2HGDH LCE3D LDB3 LIMCH1 LRPAP1 LRRC31 LSP1 LTV1 LY6D MAN1B1 MAP3K7CL MAPK1 MATN4 MBTD1 MESD MLPH MMP17 MOB3B MRPL17 MRPL28 MRPL44 MS4A12 MTA3 MUC5AC MUS81 MUSTN1 MYH11 MYL10 MYRF NACC1 NFIL3 NFKBIE NHP2 NIF3L1 NINL NIPSNAP3A NPC1L1 NPDC1 NPY4R NR2E3 NTAQ1 NUDCD3 OGFOD3 OR1J2 OR4K5 OR4N5 OR52A5 OR52K1 OR8H2 OR8I2 OSCP1 OVCH2 PCDHB14 PCK1 PDE9A PEX5 PFKM PLAC8L1 PLB1 PLCB2 PLEKHG2 PLGRKT PLXDC1 PNN POLD4 POLE3 POLR3B PPA1 PPIL3 PPP1R14A PPWD1 PRPF6 PRR33 PSMC3 PTAR1 PTGIS PTPA PTPN2 RAB8B RAG1 RALGAPA2 RFLNB RGS9 RHBG RHEB RNASE6 RNASE7 RNASEH2C RNF151 RNF31 RPL17 RPL17-C18orf32 RPL32 RPL37A RPL38 RPL39L RPS16 RPS6KA2 RTP4 RUFY1 RUNX3 SACK1C SACK1D SAMD10 SAMD3 SAP130 SCGB1A1 SEC14L2 SEC61A2 SENP1 SGCB SH3BP5 SH3YL1 SIDT1 SLAMF7 SLC25A13 SLC25A33 SLC35B2 SLC39A13 SLC7A13 SLCO4A1 SMG1 SMIM30 SMPD1 SNX16 SNX33 SOX1 SP110 SP140 SPECC1 SRRM3 SSBP4 SSTR5 STK38L STRN STX10 SUB1 SUPT5H TACC1 TAOK3 TBL3 TCF7 TCF7L1 TDG TDRD7 TGIF1 TIGAR TLCD3B TMCO6 TMED7 TMEM11 TMEM123 TMEM131L TMEM184C TMEM190 TMEM200A TMEM98 TMIGD2 TMPRSS7 TRAF6 TRAPPC6B TRIM32 TRIM54 TRIM67 TRPM5 TSPAN16 TTLL4 TTYH2 UBAC2 UBE2E1 UFD1 UNC13A UQCC6 USP47 UTP18 UTS2R VN1R1 VWCE WNT6 ZDHHC17 ZFP1 ZFYVE28 ZNF211 ZNF335 ZNF470 ZNF487 ZNF512B ZNF688 ZNF785

Column: ALZ-21-e14474-s007.xlsx-DM_Promoters_AD_vs_CU-Table_S5_Promoter-enhancer_interactions_with_at_least_one_DMP_in_promoter_of_AD_and_CU_participants
Genes (236): ACTL6A ADCY4 ADD2 AIPL1 AKR1D1 AKT2 AP1G2 AP4E1 APMAP APRT ARL5C ASPDH BANP BCAN BCAR3 BCKDHA BHLHA9 BPIFB2 BSCL2 BTG2 C17orf107 CA1 CA5A CAPN8 CCDC15 CCDC88C CCT8 CD22 CD5 CD52 CD93 CDT1 CENPT CEP120 CFL1 CHD8 CHRNE CILP2 CLEC18B CNTLN CREB3L2 CRHR1 CRLS1 CSNK1A1L CTSC CUEDC2 DEFB119 DLX3 DMKN DNAAF3 DNAJC7 DRAM1 DRC11 EFEMP2 EFHB EIF6 EPN3 ERO1A EXOSC5 EYA2 FAM187B FCAMR FER1L5 FERMT3 FLNB FNDC11 GALNS GALNT1 GARIN3 GATAD2A GGA3 GNG3 GON4L GPR132 GPR32 H2AC16 H4C12 HLA-DQB1 HMCN2 HOXC6 HOXC9 HRH3 IKBKE IL2RA ITGAL ITGB5 ITK ITM2B IVL IZUMO1 JAKMIP1 KANSL3 KCNK3 KCNMB1 KCTD18 KRT12 KRTDAP LAMA5 LASP1 LCE3D LEMD2 LRFN3 LSP1 MAGEL2 MAP2K4 MAP3K7CL MAPK1 MDGA1 MED7 MFSD1 MIF4GD MINK1 MMP14 MRPL15 MRPL17 MRPS7 MTG2 MUC3A MUS81 MYCBPAP MYH10 MYO5A MYOF NAIF1 NAT14 NAXE NCLN NCMAP NGDN NKIRAS2 NPIPB15 NPY4R NR2F2 NUP214 NUTF2 NXF1 OPTC OR2S2 OR51D1 OR51E1 OSCP1 OVCH2 PAK4 PARP2 PCBD1 PCDHA10 PCDHA9 PEX10 PIGR PIK3AP1 PLAUR PLEKHG5 PLGRKT PLXDC1 PNKD PNOC PPP1R12C PRCP PREX1 PRKACB PRPH PRR33 PTGIS PTK2B PTPN12 RAB12 RAB5A RARRES1 RASGRP4 RASIP1 RELT RGS4 RGS9 RIPK3 RMI2 RNASE11 RNASE12 RNASE9 RNF151 RNF212B RPL23 RPL39L RPS6KA1 RPS6KA2 RYR1 S1PR4 SACK1C SAMD3 SBNO2 SEH1L SEMA4B SERPINB10 SERPINB6 SGCA SLC25A19 SLC25A25 SLC44A2 SLIT3 SMG1 SNAI3 SND1 SORT1 SPATA6L SPHK1 SRMS SSC5D STARD7 STAT5B STK11 SUPT4H1 SYT11 TBL3 TCF7 TCF7L1 TDG TENT5A THAP11 TKT TM7SF3 TMBIM1 TMEM123 TMEM200A TNNI3 TRARG1 TRIM35 TSPO2 TTC5 UBXN11 UGCG UNC5CL UQCC6 WEE1 WNT5B XYLT1 ZMPSTE24 ZNF235

Column: ALZ-21-e14474-s009.xlsx-DM_Enhancers_MCI_vs_CU-Table_S6_Promoter-enhancer_interactions_with_at_least_one_DMP_in_enhancer_of_MCI_and_CU_participants
Genes (547): AAAS ABCA2 ABCC12 ABRACL ACAD8 ACBD6 ACO1 ACOX2 ACTR3 ADAM10 ADAM30 ADAM9 ADAMTS6 ADGRE3 AFF1 AFG2B AGBL3 AGTPBP1 AHR AHSP AIPL1 AJUBA ALG11 ALKBH2 AMIGO1 AMPD2 ANG ANKRD34A ANKRD35 ANKRD61 APEX1 APH1B APLP2 ARAP3 ARFGEF2 ARGLU1 ARHGAP21 ARID2 ARID5B ARL4C ARMC5 ARPC4 ARPC4-TTLL3 ARRDC3 ARRDC4 ATAD2B ATOX1 ATP7B ATPSCKMT B4GALT1 BCAR1 BCL2 BEND6 BID BPGM BRD7 BRPF1 BRSK1 C14orf93 C4orf36 C5orf58 C7orf33 C9orf50 CACNA1I CALHM4 CAPG CAPN7 CAPZB CARHSP1 CASP3 CBLN3 CCDC12 CCDC171 CCDC59 CCDC90B CCNB1 CCNB1IP1 CCND2 CCT5 CD44 CD52 CDH15 CDK7 CDV3 CEACAM18 CEACAM21 CENPH CENPK CENPO CENPU CEP128 CEP20 CERS6 CHCHD7 CHD1 CHD3 CHD7 CHD8 CHMP4A CIDEB CILK1 CISD1 CKS2 CMIP CNOT8 CNPPD1 COG5 COPS8 CORO1C COTL1 COX11 COX7C COXFA4L3 CSGALNACT2 CTRB1 CTRB2 CXCR4 CYB561D1 CYB5D1 CYFIP1 DAD1 DCAF11 DCBLD1 DDIAS DDX46 DHRS12 DHX32 DMAC2 DNAAF3 DOC2A DORIP1 DPH1 DSCAML1 DST DUOX1 DUOXA1 DUS4L DUSP4 DYM EFCAB11 EFCAB9 EFHC1 EFNB2 EIF2AK1 EIF2D ELOVL5 ENAM EOMES EPS8L3 ERICH4 ERN1 EXOSC7 FAM53B FAN1 FANCD2 FANCD2OS FANCM FANK1 FASTKD3 FAXDC2 FBXO15 FBXO33 FIRRM FJX1 FKBP3 FOS FUS FXYD2 FYB1 G3BP1 GADD45G GAN GATM GCM1 GDF6 GGCX GIMAP1 GIMAP5 GIMAP6 GINS3 GLCCI1 GMPR2 GNAI3 GNAT2 GPCPD1 GPR61 GRB2 GSE1 GTF2A1 HECA HIC1 HIF1A HINT1 HLA-DOB HMGCS2 HNMT HNRNPC HNRNPK HSF2 HSPBP1 HTRA4 HYDIN ICE1 IGF1R IGFBP5 IGHMBP2 IHH IKZF1 IL10 IL19 IL21R IL4R INTS8 IPMK IPO4 IRF2 IRF2BP2 IRF9 IRGQ ISCU ITGA10 ITGA4 JADE2 KAT6A KCNN4 KHNYN KLF3 KLHDC8A KLHL2 KLHL28 KLHL36 KRABD5 LCE3D LCMT1 LDLRAD4 LENG1 LMNB1 LRP10 LTB4R LTB4R2 LYPD3 LYRM7 MAGEL2 MAK16 MAP1LC3B2 MAP3K1 MAPKAPK2 MARCHF6 MARK2 MAT2A MAZ MBOAT7 MCM8 MCTP2 MDP1 MEAK7 MECR MED10 MED13L MEF2D METTL18 METTL25 MFSD6 MGAT5 MGME1 MICAL2 MIER3 MIS18BP1 MMP14 MRPL21 MRPL52 MRPS18A MSANTD2 MSL2 MSMB MTMR10 MTRR MYEOV MYH11 MYL12B MYT1 NAA15 NAA35 NAA38 NABP1 NAXE NBEAL2 NCAPD3 NDNF NDUFC1 NEDD8 NEDD8-MDP1 NEDD9 NEK10 NEK9 NEMP2 NFATC2 NHEJ1 NIPA2 NIPSNAP3A NOP9 NOS2 NPHP3 NRL NSD3 NSMCE1 NSUN2 NTMT1 NXPH3 OR14I1 OR2T1 OR4K13 OR4K14 OR4K17 OR4L1 OR4N5 OR51D1 OR51E1 OR52A5 OR52D1 OR6S1 OSGEP OTUB2 OVCA2 OXA1L P2RX3 PAX8 PCF11 PCMTD2 PDCD10 PEX10 PEX11B PHF12 PHLDB2 PIAS3 PIMREG PINLYP PIPOX PLAG1 PLCH2 PLCXD2 PLEKHA2 PLEKHF2 PLK2 PLOD2 PLPP5 PLSCR4 POLR3GL PPP1CB PPP1R16B PPP1R2 PPP6R1 PPWD1 PRCP PRDM11 PRDM2 PREX1 PRIMPOL PRKCE PRPF39 PRRT3 PSD4 PSIP1 PSMA7 PSMD7 PSME2 PSRC1 PTP4A2 PTPRH PTPRJ PTPRU PTRHD1 PUM2 QKI RAB30 RAB3GAP1 RABGGTA RAD17 RALGAPA2 RARA RARS1 RASA1 RASGEF1A RBM4B RBM8A REC8 REG4 REM2 REPS1 RERE RETREG2 RHOB RMI1 RNASE11 RNASE4 RNF212B RNF31 RNF43 RPE RPL23A RPL34 RPS13 RPUSD3 RRBP1 RUNX1 SAR1B SAXO6 SDR39U1 SECISBP2 SERPINI1 SESTD1 SETD9 SEZ6 SFMBT2 SH2D6 SH2D7 SH3BP5L SHF SIAE SKIC8 SLC23A3 SLC3A2 SLC4A4 SLC5A2 SLC7A7 SLC9A2 SLC9B1 SLFN12L SMARCC2 SMG9 SMNDC1 SNAPC3 SNX20 SNX5 SNX6 SORL1 SP110 SP140 SPA17 SPAG1 SPATS2L SPDYA SPDYE4 SPINK4 SPTBN1 SRD5A1 SRRM5 SS18L1 SSBP3 SSRP1 STIMATE STIMATE-MUSTN1 STK10 STK17B STK38L STXBP4 SUDS3 SULF2 SUPT16H SYT5 TADA3 TAF9 TARBP1 TBC1D2 TBC1D2B TDP1 TEDDM1 TENT4B TEP1 TFAM TFAP2E TGFB1I1 TGFBR2 TGM4 TGOLN2 THBS4 THYN1 TIMM21 TINF2 TLE3 TLR10 TM2D2 TM9SF1 TMC4 TMED10 TMEM167A TMEM192 TMEM86B TMEM88 TMPRSS6 TNFAIP8 TNFRSF19 TNFSF8 TNIP2 TNNI3 TNNT1 TOGARAM1 TOP2A TPCN2 TRAPPC8 TRIB2 TRIM22 TRIM44 TRIM6 TRIM6-TRIM34 TRMT6 TSEN34 TSHR TSPAN14 TSSK4 TTC39B TTI2 TTLL3 UBE2U UBTD2 UBXN11 UBXN2A UHMK1 UNG VAMP8 VDAC3 VHL VPS26B WDFY2 WDR49 WDR59 WHRN WNK1 WWOX XRCC1 XRCC4 XRCC5 XXYLT1 ZDHHC3 ZFAT ZFP36L1 ZFP36L2 ZHX2 ZHX3 ZMYND8 ZNF121 ZNF333 ZNF487 ZNF501 ZNF561 ZNF576 ZNRF1

Column: ALZ-21-e14474-s009.xlsx-DM_Enhancers_AD_vs_MCI-Table_S6_Promoter-enhancer_interactions_with_at_least_one_DMP_in_enhancer_of_AD_and_MCI_participants
Genes (925): ABCA1 ABCB5 ACAD8 ACBD6 ACIN1 ACTR3 ADAM10 ADAM30 ADAMTS1 ADAMTS6 ADCY4 ADI1 ADRB2 AFG2B AGBL3 AHSP AIRIM AKR1C3 ALAD AMD1 ANKRD13C ANKRD35 ANKRD61 ANKRD63 APLNR ARAP3 ARF6 ARFGAP2 ARFGEF2 ARFIP2 ARHGAP18 ARHGEF26 ARHGEF37 ARID5A ARL4C ARL5B ARMC5 ARRDC3 ARSG ASCL1 ASTL ATF6 ATG16L1 ATM ATOH7 ATOX1 ATP13A1 ATP13A2 ATP2B1 ATP5PB ATP5PD ATP5PF ATP6V1H ATXN1L ATXN2L B3GALT2 B4GALT1 BARHL2 BASP1 BBX BCL2 BCL2L12 BDH2 BEAN1 BID BIN2 BLK BOD1 BPGM BRD7 BRWD1 BTBD18 BUB1B C19orf12 C1QTNF1 C1orf162 C2orf15 C3orf52 C4BPA C8orf48 C9orf43 CACNA1G CACYBP CALCB CALD1 CAMK1D CAMK2D CAPG CAPN11 CARHSP1 CARMIL1 CASD1 CASTOR1 CBFA2T3 CBLN3 CBX3 CCDC12 CCDC175 CCDC183 CCDC59 CCDC82 CCDC83 CCDC88C CCDC89 CCL1 CCL16 CCND2 CCNK CCT2 CD101 CD164 CD19 CD200 CD22 CD274 CD48 CDC26 CDC50A CDCA2 CDCA8 CDH24 CDK17 CDK19 CDK5R1 CDK6 CDNF CECR2 CELA1 CEMIP CENPC CEP162 CEP70 CEP85L CERS6 CETP CFAP119 CFAP54 CFAP58 CFAP73 CGN CHCHD6 CHCHD7 CHD1 CHML CHMP4A CHN1 CHN2 CHRAC1 CHRM3 CHRNB3 CHST13 CIAO1 CIDEB CILP2 CISD1 CLDN1 CLDN16 CLEC6A CLP1 CMIP CNBP CNEP1R1 CNNM2 CNNM3 CNNM4 CNOT12 CNTN5 CNTRL COL17A1 COPRS COPS8 COX10 COX11 COX7A2 COXFA4 CPLANE2 CPVL CR1 CREG1 CRIM1 CRYBA2 CSGALNACT1 CSK CTBS CTCFL CTNND1 CUL1 CWC15 CWC27 CXCL12 CXCR4 CYB561D1 CYFIP1 CYLD CYP11A1 CYP26A1 CYREN CYTH4 DAB1 DCAF11 DCAF16 DCAF4 DCHS1 DDX20 DDX54 DECR1 DEDD DENND4B DEPTOR DHRS1 DHX32 DIAPH1 DIMT1 DIPK1A DLG2 DNAH3 DNAJB9 DNALI1 DOC2A DPF3 DPH5 DSCAM DTL DUOX1 DUOXA1 DUSP12 DUSP2 DUSP4 DUSP5 DYM DYNLT1 ECRG4 EEF1A1 EGF EIF2AK1 EIF4E EIF4EBP3 EIF5A EMC7 EMP1 ENDOD1 ENDOV ENGASE ENOPH1 ENY2 EOMES EP300 EPG5 ERAL1 ERCC4 ERGIC2 ESF1 ESS2 ESYT2 ETS2 ETV6 EXOG EXTL2 F5 FAF2 FAIM FAM111A FAM114A2 FAM131C FAM177B FAM187B FAM20B FAM222B FAM228B FANCM FANK1 FBL FBXO15 FBXO33 FEV FFAR1 FGGY FH FIRRM FKBP3 FLI1 FLNB FMO3 FOS FOXN2 FOXN3 FOXO1 FOXP2 FRYL FST FTH1 FTL FXYD3 FZD4 G3BP1 GABPA GADD45G GALC GAN GAPDH GAR1 GARNL3 GAS7 GATM GBF1 GCH1 GCSAM GDF6 GFOD1 GIMAP1 GLCCI1 GMIP GMPR2 GNL2 GOSR2 GP9 GPCPD1 GPR135 GPR155 GPR61 GPR65 GPS2 GSE1 GSTO2 GTF3C6 HAMP HAPSTR1 HDDC2 HEATR3 HERC4 HIF1A HIVEP1 HIVEP2 HJV HK2 HMGCS1 HMGCS2 HMGN1 HMGXB3 HMX3 HNRNPA2B1 HNRNPDL HNRNPH3 HNRNPK HOOK1 HOXA1 HOXA10 HOXA11 HOXA13 HOXA3 HOXA5 HOXA6 HOXA9 HOXC10 HOXC4 HOXC5 HOXC6 HOXC8 HOXC9 HPN HPS4 HPX HS3ST3A1 HSPA14 HTR3A HTR6 HYCC1 HYDIN IFIT2 IFNK IFT52 IFT74 IGFBP3 IGFBP6 IGFL4 IHH IKZF1 IKZF4 IL1A IL21R ILF2 ILK IMP4 INKA2 INSRR INTS7 IPMK IPO11 IPO4 IRF1 IRF2BP2 IRF2BPL IRF3 IRF4 IRF9 IRGQ ISCU ISG20L2 IST1 ISY1 ISY1-RAB43 ISYNA1 ITGA10 ITGA4 ITGB6 ITPRIP JADE2 JMJD1C JRKL JUN KANSL1 KCNJ15 KCNMA1 KCTD2 KCTD21 KCTD9 KDM4D KDM8 KHNYN KIAA0232 KIF26A KIF27 KLF9 KLHDC4 KLHDC9 KLHL28 KRT10 KRT12 KRT15 KRT19 KRT20 KRT23 KRT28 KRT40 KRTAP1-1 KRTAP1-3 KRTAP1-4 KRTAP2-1 KRTAP2-2 KRTAP2-3 KRTAP2-4 KRTAP3-1 KRTAP3-2 KRTAP3-3 KRTAP4-12 KRTAP4-5 KRTAP4-6 LAP3 LCA5L LCP2 LDAF1 LDLRAD1 LDLRAD4 LEAP2 LGR6 LIAT1 LIN54 LIPG LIX1L LMAN2L LMNA LMNB1 LNPEP LPAR2 LPIN1 LPIN3 LRATD2 LRRC40 LRRC8C LRRC8D LSM4 LSR LTB4R LTB4R2 LTV1 LYAR LYSMD4 MAG MAN1C1 MAP3K8 MAPT MARCHF6 MARCHF8 MARF1 MASP1 MBD5 MCTP2 MDP1 MEAF6 MECR MED13L MED19 MED28 MED29 MED30 MESD METTL18 METTL22 METTL25 METTL25B MEX3A MFAP3 MGAT4A MGAT5 MGST3 MIS18BP1 MITD1 MKKS MLLT3 MOB3B MON1B MRPL13 MRPL30 MRPS27 MSMB MTAP MTBP MTDH MTMR11 MTTP MXD1 MYBL2 MYO1E MYOM2 MYPN MYSM1 MYT1 NAB1 NABP1 NBEAL2 NBL1 NBN NCAPD3 NCAPG NCAPH NCK2 NCOA4 NDE1 NDUFA13 NDUFAF5 NDUFB6 NEDD8 NEDD8-MDP1 NEDD9 NEIL2 NEK10 NEK8 NEK9 NEMF NETO2 NFATC2IP NFKB2 NFKBIZ NHEJ1 NIPA2 NIPSNAP3A NKD1 NNMT NOD1 NOP9 NPAT NPPC NPY4R NR4A2 NRCAM NRL NSD3 NSMCE1 NSUN6 NTRK1 NUAK1 NUDCD1 NXPH1 NXPH3 OAT OLFML3 OMA1 OR2J1 OR2J3 OR2T1 OR4K17 OR4K2 OR4L1 OR4N5 ORC4 OSBP OSBPL3 OVCH1 P2RX3 PABPN1L PACSIN2 PACSIN3 PADI1 PADI3 PAF1 PAFAH1B2 PAH PAK4 PAK6 PARVA PATL1 PAX8 PBLD PCBP1 PCF11 PCK2 PCMTD1 PCMTD2 PCSK7 PDE4C PDE9A PDZD9 PDZK1 PEX11B PFDN1 PFDN5 PFKFB3 PGBD4 PIAS3 PICALM PIEZO1 PILRB PINLYP PIP5K1B PITX3 PLAG1 PLCB2 PLCG1 PLEKHH1 PLK2 PLOD2 PLSCR4 PM20D2 PNPLA8 POLE3 POLR1H POLR3C PPIL4 PPP1R2 PPP1R21 PPP2CB PRCP PRDM12 PRELID3A PRIM2 PRKCH PRKD3 PRM2 PRMT1 PRPF39 PRPF4 PSD4 PSIP1 PSMD7 PSME2 PTCD2 PTPN4 PTPRN PVRIG QKI QNG1 RAB29 RAB30 RAB3GAP2 RAB43 RAB4A RABEP2 RABGGTA RAD17 RAD50 RAI1 RALGAPA2 RASA1 RBM12B RBM38 RBM4B RBM8A RBMS1 REC8 REEP3 REG4 RELT RGS1 RGS3 RHOH RIPK3 RITA1 RMI1 RMI2 RNF111 RNF115 RNF183 RNF214 RNF31 RNF40 ROPN1L RPF2 RPIA RPL23A RPL7L1 RRBP1 RRH RSL24D1 RTP2 SACK1F SAP30L SCN1B SCNN1G SDAD1 SDIM1 SDR39U1 SEC31A SELENOH SEMA7A SESN3 SESTD1 SETD3 SF3B4 SF3B6 SFR1 SGK1 SGK2 SH2B2 SH2D6 SH2D7 SH3BGR SH3BP5L SH3PXD2A SHF SHROOM1 SIAE SIK3 SIRT1 SIRT5 SIX1 SLC10A4 SLC16A11 SLC16A6 SLC17A5 SLC22A8 SLC23A3 SLC25A3 SLC25A51 SLC26A2 SLC26A9 SLC2A13 SLC30A7 SLC47A1 SLC4A9 SLC60A2 SLC9A8 SLC9B1 SLC9B2 SLC9C1 SLFN12L SLTM SLX4IP SMARCA2 SMNDC1 SMYD3 SNX2 SNX6 SORT1 SOWAHA SOX4 SPA17 SPINK1 SPINK4 SPINT1 SPPL2C SPRR1A SPTLC2 SQOR SRA1 SREK1 SREK1IP1 SRRD SRRM4 SRRM5 SRSF11 SRSF6 SSBP4 SSRP1 SST SSX2IP STAG3 STARD7 STH STMP1 STX16 STX7 STXBP4 SUDS3 SUFU SUOX SYCE1L SYT8 SYTL3 SZT2 TACSTD2 TAF9 TAFA4 TBC1D15 TBC1D2B TCEANC2 TENT4B TEX264 TFAP2B TFIP11 TGFBR2 TGM1 TGOLN2 TGS1 THAP2 THAP5 THAP9 THYN1 TIAM1 TIGD6 TIMM10 TIMM10B TIMM21 TINF2 TLCD1 TLE3 TM2D3 TM9SF1 TMED10 TMEM114 TMEM126B TMEM127 TMEM170B TMEM229B TMEM230 TMEM260 TMEM268 TMEM59 TMEM67 TMEM68 TMEM72 TMEM92 TMIGD1 TMPO TMPRSS6 TMTC1 TMX2 TNFSF15 TNFSF8 TNNI2 TNRC6B TOGARAM1 TOGARAM2 TOX2 TP53I11 TP53I3 TPRG1 TRABD2A TRAPPC9 TRDMT1 TRIB2 TRIM27 TRIM3 TRIM69 TRMT10A TSPAN18 TSSK4 TSSK6 TTC27 TUFT1 TXNIP TXNL1 UBE2J1 UBE3A UBL7 UBQLN1 UNC13A UROC1 USF2 USP28 USP35 USP48 USP7 UXS1 VAMP1 VIM VMA22 VOPP1 VPS26B VPS26C VPS41 VPS45 WDR33 WDR7 WDR77 WDR91 XRCC1 XXYLT1 YJEFN3 YPEL4 YTHDC2 ZAR1 ZBP1 ZBTB49 ZC3H12A ZC3H12D ZDHHC5 ZFAT ZFC3H1 ZHX3 ZNF10 ZNF140 ZNF217 ZNF219 ZNF225 ZNF227 ZNF234 ZNF268 ZNF428 ZNF518B ZNF561 ZNF576 ZNF699 ZNF891 ZP2 ZPBP

Column: ALZ-21-e14474-s009.xlsx-DM_Enhancers_AD_vs_CU-Table_S6_Promoter-enhancer_interactions_with_at_least_one_DMP_in_enhancer_of_AD_and_CU_participants
Genes (675): ABHD10 ABR ACIN1 ACOX2 ADAM10 ADAM30 ADAMTS15 ADAMTS6 ADAMTS8 ADRB2 AFF1 AGBL3 AHCYL1 AIPL1 AJUBA AKAP12 ALAD AMD1 AMIGO2 AMPD2 AMPH ANAPC13 ANG ANKRD42 ANKRD44 ANXA11 AP3S1 AP5Z1 APEX1 ARF6 ARFGEF2 ARL4A ARL4C ARL5B ARRDC3 ARSG ASAP1 ASCL1 ASTL ATF4 ATG12 ATG16L1 ATG16L2 ATOSA ATP6V1E1 B4GALT1 BCAR1 BCKDHB BCL2 BCL2L13 BID BIRC2 BMP3 BOD1 BRD4 BRD7 BRSK1 C14orf93 C1orf105 C20orf96 C4BPA C4orf36 C9orf43 C9orf50 CACNA1I CACYBP CALCB CAMK1D CARMIL1 CARMIL3 CATSPERG CAV1 CCDC112 CCDC191 CCDC32 CCDC51 CCDC59 CCDC83 CCDC89 CCDC90B CCNA1 CCNB1IP1 CCND2 CCT3 CCT6B CCT8 CD274 CD44 CD47 CD69 CD9 CDC26 CDH24 CDK19 CDKN2A CDKN2B CDNF CENPL CEP43 CEP63 CERS6 CETP CH25H CHCHD7 CHD1 CHD2 CHD8 CHMP4A CHODL CHRAC1 CHTF18 CIAO1 CIPC CISD1 CMIP CMTM6 CNDP2 CNEP1R1 COA5 COL28A1 COPS8 COTL1 CPED1 CPLANE2 CREBZF CREG1 CRIM1 CSF1 CSGALNACT1 CTRB1 CTRB2 CTSA CUBN CXCR4 CYB561D1 CYB561D2 CYB5D1 CYP2D7 CYP2R1 CYREN DARS2 DCAF11 DCAF6 DCK DDIAS DECR1 DEFB118 DEFB129 DELE1 DHX32 DLG2 DMAC2 DMTF1 DMXL1 DNAI7 DNMBP DOP1A DPF1 DPH1 DRC11 DSCAML1 DSE DTWD2 DUSP2 DUSP23 DUSP6 DYNLRB2 EGLN1 EIF2B3 EN1 ENAM EOMES EPG5 EPHB6 ERAP2 ERGIC2 ERICH4 ETFRF1 EXOC8 F5 FAM114A2 FAM131C FAM133B FAM13B FAM174A FAM3C FAM78A FANK1 FBXO11 FCHSD2 FGF1 FGF18 FGGY FIRRM FLI1 FMNL1 FMNL3 FNBP1 FNDC11 FNIP2 FOS FOXO1 FOXR1 FRS3 FTL FUS FXYD2 FYRD1 GAL3ST4 GALC GALNT4 GCH1 GDF10 GDF2 GDF6 GDPD5 GFOD1 GHITM GLDC GLG1 GLMN GMPR2 GNAI3 GPATCH4 GPC2 GPCPD1 GPD2 GPR107 GPR61 GPR65 GSAP GSG1 GSTM4 GTF3C6 H1-5 H2AC13 H2AC17 H2BC13 H2BC17 H3C10 H3C12 H4C11 H4C12 H4C13 HAPLN2 HDAC4 HDGF HEATR3 HEY2 HIC1 HIF1A HIVEP1 HIVEP2 HMGCS2 HOXA9 HOXB8 HOXD3 HOXD8 HOXD9 HPS4 HSPA14 HTATIP2 HYDIN IBTK ID2 ID3 IGFBP5 IGFBP6 IKZF1 IL21R IL4R ILF3 INSRR IPMK IPO4 IQGAP3 IRF2BP2 IRF2BPL IRF4 IRF9 ISG20L2 ITGA6 ITGB3BP ITGB6 JUN KANSL1 KAT6A KCTD18 KIF26A KLF3 KLHL20 KLHL3 KMT2E KRAS KRT23 KRT40 KRT71 KRTAP3-1 KRTAP3-2 LAMTOR4 LCP2 LDLRAD4 LEFTY1 LEO1 LIG3 LIMS2 LIX1 LKAAEAR1 LMAN2 LMNB1 LNPEP LNX2 LPIN1 LRP10 LYZ MAN1C1 MAP3K8 MAPK1 MAPK6 MARCHF3 MARCHF6 MARCHF8 MARK2 MARVELD2 MASP1 MATR3 MBD5 MBP MCM8 MECR MED30 METTL18 METTL25 METTL25B MFAP3 MGAT5 MGME1 MGST3 MIEF1 MIOS MKKS MKLN1 MLLT3 MMADHC MMP14 MND1 MON2 MPC2 MPZ MROH9 MRPL24 MRPL52 MRTFA MSANTD4 MSMB MTTP MXD3 MYL12B MYSM1 MYT1 NAA38 NAXE NBN NCBP2 NCK2 NDRG2 NDUFA6 NDUFB9 NECAP2 NEK10 NEK9 NEMF NEURL2 NHLRC1 NHLRC3 NIPA2 NIPSNAP3A NKD1 NME1 NME1-NME2 NME2 NPHP3 NPRL2 NPY4R NR4A2 NRL NSMCE1 NSUN6 NTMT1 NTRK1 NUDCD3 NUP58 OCLN OPRL1 OR4C5 OR4K17 OR4K2 OR6S1 OR9A2 OR9K2 ORC4 OSGEP OSGIN2 OVCA2 OXA1L PADI2 PAH PCDH1 PCDH12 PCED1B PCF11 PCK2 PCMTD1 PCMTD2 PDE3B PDGFRL PDZD9 PELI1 PEX26 PFDN5 PGAP4 PGM1 PHTF2 PICALM PIGV PIK3AP1 PIK3CA PIK3R1 PIMREG PLAG1 PLGRKT PLOD2 PLPP7 PLSCR4 PNP POC1B POC1B-GALNT4 POFUT2 POLE3 POLR1A POLR1B POLR1D POLR1H POLR3B POP4 PPCDC PPP1R16B PPP1R2 PPP1R21 PPP2R1B PRCC PRCP PREX1 PRICKLE4 PRKCE PROSER1 PRPF4 PRRC2B PRSS35 PRSS36 PSMA1 PSMA7 PSMD12 PSME2 PTCD3 PTPN12 PTPN4 PTPRJ PXN PYCARD QTRT2 RAB30 RAB4A RAB8B RAD17 RALGAPA2 RANBP9 RAPGEF2 RASGEF1B RASSF2 RASSF3 RASSF4 RBM19 RBM22 RBM38 RBM4B RBMS1 RBP3 RDH16 REC8 REG4 REM2 RERE RGS10 RGS14 RGS3 RHBG RIPK2 RIPOR2 RNASE11 RNASE13 RNASE4 RNASE7 RNF14 RNF20 RNF212B RNF31 ROPN1L RPAP2 RPF2 RPL28 RPL31 RPL34 RPP25 RPS13 RPS19BP1 RPS20 RPUSD1 RPUSD2 RSBN1L RTF2 RTTN RYBP SACK1F SCAMP5 SCIN SDHB SDHC SELL SEPTIN3 SERPINB1 SESTD1 SFMBT2 SGMS1 SH3BGRL3 SHISA2 SHQ1 SIAE SIK3 SIL1 SIRT5 SLC12A2 SLC16A6 SLC25A51 SLC34A1 SLC47A1 SLC4A4 SLC7A7 SLC9A2 SLC9A8 SLX4IP SMCHD1 SMDT1 SMIM3 SMUG1 SNAPC1 SNX2 SNX5 SOST SOX12 SP110 SPA17 SPAG16 SPINK4 SPPL2C SPRTN SQLE SRD5A3 SRMS SRRD SS18L1 STARD5 STXBP5 TAF9 TAFA4 TAS2R40 TATDN1 TBC1D2 TCF20 TEP1 TESK2 TESPA1 TFIP11 TGFB2 TGFBR2 TGS1 THAP2 TIAL1 TIAM1 TIMCC TIMP3 TINF2 TLNRD1 TM2D3 TM9SF1 TMA7 TMBIM6 TMED10 TMEM114 TMEM115 TMEM126B TMEM127 TMEM131L TMEM238 TMEM243 TMEM253 TMEM60 TMEM68 TMEM88 TMTC1 TNFAIP8 TNRC6B TOB1 TOMM6 TPPP2 TRAPPC14 TRAPPC9 TRDMT1 TRIO TRMT10A TRMT6 TSPYL4 TSSK4 TTC1 TTC5 TTK TTL UBALD2 UBE2F UBE3D UNC50 UPK2 UTP25 VAV3 VIM VPS18 VRK2 VWF WFIKKN2 WIPI1 XXYLT1 YEATS4 ZBTB2 ZBTB37 ZCCHC3 ZDHHC2 ZFC3H1 ZIK1 ZMYND8 ZNF211 ZNF217 ZNF219 ZNF24 ZNF32 ZNF324 ZNF329 ZNF383 ZNF397 ZNF416 ZNF460 ZNF488 ZNF497 ZNF544 ZNF582 ZNF583 ZNF585A ZNF585B ZNF586 ZNF593 ZNF639 ZNF783 ZNF835 ZPLD1 ZSCAN22 ZSCAN30
